Source: Rummagene, which extracts columns of genes from supplementary tables. Genes are given as human symbols even where the study used another organism, and not in the table's order.

Genes (13): DMD F8 FMR1 G6PD GJB2 NPC1 NPHS1 OCRL PRF1 SLC22A5 SLC25A13 STAR UGT1A1
Column: pone.0338642.s003.docx-0-Gene

Genes (221): ABCA3 ABCC8 ABCD1 ABCG5 ABCG8 ACADM ACADS ACADSB ACADVL ACAT1 ADA AFF2 AGA AGL AGXT AHI1 AIRE ALDH3A2 ALDOB ALPL AMT ANO10 ARG1 ARSA ARX ASL ASPA ASS1 ATM ATP7A ATP7B BBS1 BBS10 BBS12 BBS2 BCKDHA BCKDHB BCS1L BLM BTD BTK CAPN3 CBS CC2D2A CCDC88C CDH23 CEP290 CFTR CHRNE CLCN1 CLN3 CLN5 CLN6 CLN8 CLRN1 CNGB3 COL4A3 COL4A4 COL4A5 COL7A1 CPS1 CPT1A CPT2 CTNS CTSK CYBB CYP11A1 CYP11B1 CYP21A2 CYP27A1 CYP27B1 DBT DHCR7 DHDDS DLD DMD DOK7 DYNC2H1 DYSF ELP1 ERCC2 ERCC6 ERCC8 ETFDH EVC2 F8 F9 FAH FANCA FANCC FANCG FANCI FKRP FKTN FMR1 FXN G6PC1 G6PD GAA GALC GALT GBA1 GBE1 GCDH GJB2 GLA GLB1 GLDC GNE GNPTAB GRHPR GRIP1 HADHA HBA1 HBA2 HBB HEXA HEXB HGSNAT HLCS HMGCL HPS1 HPS3 HSD17B4 IDS IDUA IL2RG IVD L1CAM LAMA2 LAMA3 LAMB3 LAMC2 LIPA LRP2 LRPPRC MAN2B1 MCCC1 MCCC2 MCOLN1 MCPH1 MID1 MLC1 MMAA MMAB MMACHC MMUT MPI MTM1 MVK MYO7A NAGA NAGLU NBN NEB NPC1 NPC2 NPHP3 NPHS1 NPHS2 NR0B1 OCA2 OCRL OTC PAH PC PCCA PCCB PCDH15 PEX1 PEX2 PEX6 PEX7 PKHD1 PLP1 PMM2 POLG POMGNT1 PPT1 PRF1 PROP1 PTS RARS2 RNASEH2B RPGR RS1 RTEL1 SACS SCO2 SGCA SGCB SGCD SGCG SGSH SLC12A6 SLC17A5 SLC19A3 SLC22A5 SLC25A13 SLC25A15 SLC26A2 SLC26A4 SLC37A4 SLC6A8 SMN1 SMPD1 STAR TF TGM1 TH TMEM216 TNXB TPP2 TTPA TYR UBE3A UGT1A1 USH1C USH2A WAS XPC
Column: pone.0338642.s004.docx-0-; pone.0338642.s004.docx-0-Gene

Paper: PMC12826498
